Paper: PMC5510465
Source: Rummagene, which extracts columns of genes from supplementary tables. Genes are given as human symbols even where the study used another organism, and not in the table's order.

Column: NIHMS875731-supplement-3.xlsx-TRICL_functional_annotation-Overlapping_GenCode
Genes (25): TP63 STN1 IREB2 ARFRP1 COPS2 CHRNB4 RNASET2 GALK2 WNK1 EPHX2 AK5 CHRNA5 MPZL2 JAML RAD52 CHRNA3 MPZL3 SEMA6D BRCA2 TERT TTC28 HYKK CHEK2 NRG1 SECISBP2L

Column: nihms875731.nxml--Gene
Caption: **Table 2**  The association between sentinel variants representing each lung cancer locus and lung cancer riskp- valueFUBP1RNASET2CHRNA2BRCA2SEMA6DCHRNA5CYP2A6TP63TERTNRG1CDNK2AOBFC1AMICA1SECISBP2LRTEL1MHCRAD52CHEK2
Genes (17): RNASET2 CHRNA2 CHEK2 JAML CYP2A6 SEMA6D TERT FUBP1 HLA-C CHRNA5 SECISBP2L TP63 NRG1 BRCA2 STN1 RAD52 RTEL1
